Paper: PMC4777025
Gene lists read by software from the paper's tables and supplementary files (Rummagene). Names were converted to human gene symbols, whatever the organism studied; row order is not kept.

Column: GJHS-4-149.nxml--Unnamed_0
Caption: in Table 2, and excluding cabolica gum, are assigned to cis-1,4-poly-β-myrcene. These chemical shifts (**Table 3**)  Chemical shifts of the relevant peaks in the 13C NMR spectra of the polymer fractions of the gums and synthetic polymyrcene in CDCl3AssignmentC1C2C3C4C5C6C7C8C9C10
Genes (8): C5, C2, C12orf57, C9, C6, C3, C7, C4A
